Paper: PMC13626185
Gene lists read by software from the paper's tables and supplementary files (Rummagene). Names were converted to human gene symbols, whatever the organism studied; row order is not kept.

Column: v1.xml-TABLE_1-Antibody
Genes (7): CD4, CX3CR1, ITGAE, MRC1, PTPRC, PVR, TIGIT

Column: NIHMS2211842-supplement-Table_S1.xlsx-Supple_Table_1-Unnamed_1
Genes (43): APC, BTNL2, CD24, CD274, CD40, CD47, CD48, CD58, CD70, CD80, CD86, CDH1, CDH2, FGL1, HHLA2, HLA-E, HLA-G, HMGB1, ICOSLG, IGSF11, ITGB1, LGALS3, LGALS9, LILRB4, MUC16, NCR3, NECTIN1, NECTIN2, NECTIN3, PDCD1LG2, PVR, SEMA4A, SIRPA, SLAMF1, TIMD4, TNFRSF14, TNFSF14, TNFSF15, TNFSF18, TNFSF4, TNFSF8, TNFSF9, VSIR

Column: NIHMS2211842-supplement-Table_S1.xlsx-Supple_Table_1-Unnamed_2
Genes (44): BTLA, CD160, CD2, CD226, CD244, CD27, CD276, CD28, CD40LG, CD47, CD96, CTLA4, HAVCR1, HAVCR2, ICOS, ITGA2, KIR2DL4, KIR3DL3, KLRC1, KLRG1, LAG3, LAIR1, LILRB1, LILRB2, NCR3LG1, PDCD1, PVRIG, SELPLG, SIGLEC10, SIGLEC15, SIGLEC7, SIGLEC9, SIRPG, SLAMF1, TIGIT, TMIGD2, TNFRSF14, TNFRSF18, TNFRSF25, TNFRSF4, TNFRSF8, TNFRSF9, VSIR, VTCN1
